Paper: PMC3613847
Source: Rummagene, which extracts columns of genes from supplementary tables. Genes are given as human symbols even where the study used another organism, and not in the table's order.

Column: NIHMS361899-supplement-2.xls-De_Novo_Mutations-Gene_name
Caption: From analyses of secondary phenotypes (**Supplementary Tables 2-3**)
Genes (166): LY6G6F DUSP3 PPP1R18 SLC6A4 NISCH KCNMA1 MANSC1 NUP98 SMARCC1 GLDC KIRREL3 DENR TLCD4 MYOM2 SUCLA2 DUSP15 SPP2 SLC6A3 TRAPPC14 APLNR ABCC12 STXBP1 FNIP1 CACHD1 CDCA7L CYTH4 UPF1 CCDC90B KRTAP9-3 AHNAK2 CDX2 MICAL2 RTN4RL1 OR8H1 FBXL5 PER1 CADPS PCDHB16 XPO5 AOC3 KCNS1 MUC4 SRGAP1 MACC1 TOP1 FN1 SEL1L GPX8 MOB4 SMARCC2 METTL14 SCRIB CYP20A1 SPRR2D ADA2 JMJD1C DNAH7 KANSL2 ZDHHC1 ELL APH1A MMRN2 CHD1 SPAST FGF22 PIWIL4 TBR1 MRTFB CFAP251 CHD2 STXBP3 KMT2A TTF2 PWWP2A TCF3 KIAA1549 ABCA13 MINDY2 SLC39A5 ZKSCAN5 ABCA12 ITGB2 INMT MYCBP2 SNTG1 C3 DAB2 RTF1 PRPF39 GAK ASB1 MYOF CCNJ REST CD247 EWSR1 TOPORS PLXNB1 ZNF451 PIAS1 CCDC18 SBF1 ANKS1A OBSL1 SYNE2 PLCD4 RELN C10orf90 NR5A2 NFASC MYO7A INTU ZNF813 MEF2C TDRD5 CLTC APOC3 MCPH1 DENND5A AXDND1 TBX4 ANTXR1 ALOX12B IQCE POGZ TBX18 SVIL DCAF4 GPRIN3 ADAM22 TUBA1A ZFC3H1 OSER1 FAT1 VAV3 CACNA1E STAT2 UGT2B10 DPP3 CIAO1 CST9 USH2A BRCA2 MYO5B ZNF292 SMCHD1 FBLN7 ZNF311 MPDZ ST3GAL6 PLEC ZNF155 MTMR12 ELK1 ARNT2 GNRHR MCM2 ZNF638 PPP1R15B COL15A1 CCAR2 DAG1 TRAF7 SETD5 ITGA5 POLR2A
